Paper: PMC11575137
Source: Rummagene, which extracts columns of genes from supplementary tables. Genes are given as human symbols even where the study used another organism, and not in the table's order.

Column: 12915_2024_2067_MOESM1_ESM.docx-0-Potential_interacting_protein
Genes (65): AGAP2, APP, ARAP3, ATG2B, BIRC6, BRAF, BRCA1, CASR, CDCA7L, CDKN2C, CNTN6, CPLX2, CRHR2, CRYAB, CYP2B6, EIF2B1, EIF2B3, EIF3I, FCRL4, FLNA, FLT3, GPR156, GRB10, GRB14, GRB7, HNRNPA2B1, HSPB2, HSPB6, ITPR3, JAG2, JAK2, KCNK15, KIF2C, LRP2, MAGI1, NEK7, OBSCN, PDE10A, PDZD4, PIN1, PSMA6, PTPRD, RAB11A, RAB1A, RAB4B, RAC1, RAPH1, RASIP1, REXO5, RGS12, RGSL1, RHOA, RHOF, RPTOR, SHMT2, SNX27, TIE1, TMEM212, TRADD, TTN, UBE3C, VRK1, ZAN, ZBTB33, ZFAND4

Column: 12915_2024_2067_MOESM1_ESM.docx-2-Interacting_protein
Genes (6): BRAF, JAG2, LRP2, MAGI1, RAB11A, RAPH1

Column: 12915_2024_2067_MOESM1_ESM.docx-2-Interacting_protein_1
Genes (6): APP, HNRNPA2B1, RAB1A, RAC1, RHOA, TTN
